Paper: PMC7864557
Source: Rummagene, which extracts columns of genes from supplementary tables. Genes are given as human symbols even where the study used another organism, and not in the table's order.

Column: v1.xml-Table_3-Nearest_Geneb
Genes (17): SLC24A4, ABCA7, FERMT2, CR1, BIN1, EPHA1, TREM2, CD2AP, INPP5D, PTK2B, PICALM, MS4A6A, SORL1, CLU, ADAM10, ECHDC3, CASS4

Column: v1.xml-Table_4-Locus
Genes (16): ECHDC3, CLU, SORL1, MS4A6A, BIN1, FERMT2, INPP5D, CASS4, PTK2B, ADAM10, PICALM, SLC24A4, EPHA1, CD2AP, CR1, ABCA7
